Paper: PMC10783612
Gene lists read by software from the paper's tables and supplementary files (Rummagene). Names were converted to human gene symbols, whatever the organism studied; row order is not kept.

Column: main.nxml--Upstream_Regulators
Caption: occurred because IFNγ, TNF, and IL-1β have been used in the cytokines inflammatory cocktail. **Table 1**  List of the main differential upstream regulators of the two comparisonsIFNA2IRF3Interferon alphaIRF1IRF7IFNGSTAT1TNFIfn gammaIRF5OSMIFN type 1IL1BIL12
Genes (10): IFNG IRF1 OSM IRF5 IFNA2 TNF IL1B IRF3 STAT1 IRF7

Column: mmc1.xlsx-quantification-T_Gene_names; mmc1.xlsx-VP_inflamed-CTRL-Gene_names; mmc1.xlsx-VP_treated-inflamed-Gene_names
Caption: (2.8%), and pre-treated (1.9%), respectively. The list of the quantified proteins is reported in **Table S1**  Table S1. Protein quantification related to Figure 2
Genes (2043): USP10 GTF3C4 ELOC PPAT NDUFV2 KRT18 RBM4 DRG1 CDK5 PRDX2 PCBP1 ANXA2 PAICS HEBP1 RIDA RUVBL2 ELAVL1 SF3A3 CBR1 ANXA4 SET IDH3A PFDN2 H2BC13 DCTN2 GNA11 KHSRP RABGAP1 COX6B1 CNOT12 RTCB SLC12A2 DDX3X ESD UQCRH RAB11FIP1 CBR3 CSE1L TOMM70 EPS15 PRRC2C SAE1 DHX36 RPL18A ACSL5 PUS7 PYCARD NDUFA10 BLVRB NARS1 COX4I1 ATL3 PITPNB BCLAF1 HNRNPA0 TPX2 ALDH2 CSDE1 LMNA RPIA NCOR1 LPP PIH1D1 GRPEL1 LAMTOR1 HSPB1 ACTR3 AP2A1 ERGIC1 S100A14 WAPL LRBA ACIN1 ETFA CAPRIN1 RPL5 USO1 ARHGDIB PMPCB PCMT1 WDR18 MAP7 AHSA1 PLPBP VPS26A OGDH AIMP1 VDAC2 CHD4 SLC25A13 EIF3H EPS8 IDH3B YAP1 UBL4A SMARCA5 SFPQ ARPC3 TFAM GYG1 NLE1 NLN BOLA2 IMPDH2 PFDN1 CSTF2 PSMB5 FASN IPO8 EZR ALDOC LDHA EXOSC6 SNRPA1 TUBG2 ABCB1 RTN3 IMPA1 HSPA14 STK24 GOLGB1 RAVER1 SUB1 FTSJ3 UBR4 GBP1 PPP4C SRSF1 GOLM1 HCCS GRK2 HSPBP1 DPP3 GCLM ABCF1 RAD50 HSPH1 STX8 TUBB3 CFL1 PTCD3 LMO7 HSD17B12 DCPS TAGLN ZNF428 MUC13 METTL1 ATP1A1 THEM6 RPS3A TIGAR HIBCH UQCRC2 PDHB RPS20 DNAJC8 PABPC1 PNP CNN3 TXNL1 GPRC5A PTBP1 FIP1L1 CPNE3 AP1B1 COTL1 ZC3H14 IDH3G TUBB8 EXOSC8 SRRT TPP2 LSM14A LGALS3 HAT1 HOOK2 CDV3 ARCN1 TMPO SLC1A5 ANP32B CTNND1 HSDL2 WNK1 SNRNP70 RPL13 CTSB MACF1 PPP2R1B PTBP3 RBM17 TIMM8A PRPF3 PTPN12 LGALS4 CWC27 UQCRB RTRAF GPS1 KTN1 BCKDHB RHOA STMN1 WDR1 EIF3C ATP6V1A OAS3 CNN2 MIX23 CKAP5 TGM2 PHB1 DBN1 NUDT5 G3BP1 GCN1 CLPB TWF2 VAMP3 GPA33 SRSF5 SF3B1 CBX5 TPD52 TARS1 STIP1 ACADVL CIT CUL3 SPTLC1 NUP188 MRGBP VAPA NOP16 RDH11 PCBP2 NAPG CNOT9 LIMA1 IDH2 S100P CCDC97 SERPINH1 SUCLA2 PDIA6 FUS COX5A FXR1 SNW1 SQSTM1 CAND1 WARS1 TMED4 XRN2 CKAP4 PPP1R2B NUP93 ZFR TFG EPS8L3 TRIM33 APOO PSMC4 AIF1L RAC1 EFTUD2 BCKDHA RPS6KA3 MRPS22 SNRPE MRE11 RBBP4 DNAJC13 EEA1 ANKHD1 AGPS CLDN3 GLG1 PSMD13 GBP5 CETN2 DCTN1 ATP5F1B AFDN RPL21 TXLNG TCERG1 LSR SEPHS1 BRK1 CTPS1 SLC25A6 S100A11 MYO1B MRPL4 CHMP4B ANXA3 ANXA6 AIP GORASP2 EPHB3 KPNA6 USP7 VDAC3 EPS8L2 WDR74 KPNA3 LRRC1 SFN TIMM8B HLA-F GALK1 ACAT1 ADISSP TBCD PSMA6 GLRX TRIP6 AP1G1 SNRPA AK2 RTF2 H2AZ1 DPM3 PRPF40A PGP ETF1 GBF1 NELFB AARS1 MYL6 POLD1 TXNDC5 THRAP3 NPEPPS NUCB1 PAFAH1B2 SSBP1 STT3A YES1 CHORDC1 AKAP1 HEXIM1 UCHL3 ESRP1 SCP2 IQGAP1 RELB ZC3HAV1 SON PGM1 PCID2 NMI RAB21 HSPA5 CD2AP PSMA2 LGALS3BP ACAA2 PRRC1 NDUFS6 PHF5A SPR RACK1 ATP2C1 EIF3E MISP ACTL6A SLC7A1 CDCP1 RFC3 ACP1 PDHA1 BAX MYH9 APRT POLDIP3 SCAF1 RPS21 RPS12 PARP1 ARHGDIA MCMBP AK3 GNAI2 RBM47 CCDC86 YARS2 STRN ALYREF ERP29 YBX2 HNRNPL UBA2 UNG AHNAK SHMT1 PARP14 ENOPH1 LUC7L3 LIG1 SRRM2 RPS9 SERPINB6 CIRBP ALG5 SUCLG1 POLD2 LRPAP1 GRWD1 SRSF9 GCDH OPA1 PCYOX1 EPRS1 ARL1 RBM14 TMED9 HMGB2 RABL6 TRIM2 RPS16 MCM7 HNRNPK EEF2 ALDH16A1 ATP6V1H NOMO2 CLUH DDAH2 RAB10 KLF5 MTHFD1L IFNGR1 AP1S1 NDE1 MACROD1 ENO1 RPAP3 CHDH OPTN UBA1 MCCC2 PLEKHA6 RAB2A HNRNPA3 PUF60 ACAD8 NELFCD POLR2C SLK OXSR1 PDCD4 RPL7 PSME3 NCBP1 RANBP3 PDCD6 KRAS DNAJA1 PELP1 NOP56 LYRM7 OCIAD1 STRN3 PLEC TRUB1 TUBB CXCL10 FDPS H4C1 CNOT1 UGP2 EIF4A2 DSTN ACAD9 TM9SF3 AP3B1 LACTB2 SEH1L PRPSAP1 TNPO1 ME1 NMT1 ARFIP1 PRMT5 YBX3 CMPK1 PPP1R13L SUPT16H IPO4 YWHAZ NOC2L DYNLRB1 SERPINB5 SBNO1 EPCAM TRIM25 RFC4 RPA1 DLST BUB3 RALY CTSD SNU13 DARS1 CREB1 RING1 BDH1 API5 PSMD4 BAG5 TRIR HNRNPM PFKP RAB7A ITGA6 TMEM165 HNRNPC LIN7C CHCHD3 DYNC1H1 ARHGAP4 ACAT2 KPNA2 ACADM DNTTIP2 ARL3 TCP1 CHERP SMARCE1 STK26 CASP3 GNL1 PSMD3 CTNNBL1 WDHD1 HSP90AB1 UBE2M PITRM1 USP15 ATP2A2 PPP1CA POF1B FKBP15 TJP1 PLIN3 HARS1 UGGT1 HPRT1 ZYX BPNT1 VCP LRRC59 CEACAM5 DUT PYM1 NUMB CLPP L2HGDH SUPT5H MRRF GIGYF2 HIBADH VASP HMGN5 FHL2 CCAR2 BCAS2 HNRNPA1 GPI NFS1 TMED10 RPA2 CALR JPT1 INPP1 ARMC6 BROX RPL30 CD2BP2 SEC13 COPA CIAPIN1 SNX5 ATP6V1E1 SEC23B FEN1 CMAS NUP155 TCOF1 ATP5PF ATP6V0D1 ERO1A PAXX LAMC2 PPFIBP1 ATP1A3 PGRMC2 FLOT2 PLOD3 GOPC PRPF19 CAPN2 LRPPRC ZNF787 STAMBP DDRGK1 PNN JUP KGD4 PEBP1 MRPL50 VBP1 PAWR PPP1CB ADH5 PMPCA HSPD1 PPP2CA RPSA PDS5A RRM2 VCL METAP1 IVD CCT2 ATP6V1B2 KPNA4 FLNA LARP7 ALCAM TOMM40 DUS3L EEF1G DNAJA2 MIF DNAJC9 PKM USP5 ARFGAP3 SCRN1 GLO1 GSTP1 YY1 PAFAH1B1 SHMT2 COPZ1 RAB18 RPLP1 RANBP1 HEBP2 CNPY2 ITGB4 ALDH18A1 CRNKL1 NADK2 DAZAP1 RPS27A PGAM5 UBE2N HNRNPUL1 GAPDH CPSF6 HDLBP HSPA8 EIF3A SFXN3 HNRNPD PPME1 TMED7-TICAM2 EIF2B1 NAGLU CPOX DHRS7 NDUFA5 FBL TM9SF4 GSR ARL6IP4 MYH14 PSMA4 RAD21 CAPZB HOOK1 HAGH DENND4C ACBD3 HMOX2 CPSF1 LSM7 SF3B2 GNB2 SF3B3 EML4 AP3M1 DBNL SMC1A RNMT TNS4 SDHB SMC3 CISD1 TRIM15 UMPS ATP5PB ERP44 TTC1 LSG1 DDX5 RAP1B ANKFY1 PFAS GTF2I C1orf116 YBX1 PPM1G EMC2 RPL7A PRDX5 GDA CTBP1 REPS2 ZNRD2 SRSF11 ZGPAT YWHAQ FOXK1 LAD1 CHMP2A NCOA5 PLAA RNPEP PYCR1 GRN HMGB1 SCAF11 SAR1A ASMTL GSTK1 OXR1 WDR12 SCAMP1 HNRNPH3 METAP2 UBE2K NHP2 NUP37 HSD17B11 S100A6 PYCR2 BCCIP TRIP10 UBTF SOD2 ADD3 MRPS27 IGF2BP2 NT5C3A TP53BP1 GOLGA2 CARS1 GLA POR GNAI3 GAPVD1 HGH1 DDX46 EWSR1 NSFL1C RECQL NOL6 CTNNB1 CELF1 PKP3 CYFIP1 EPS15L1 GNS COPG2 STX7 ATP5MF-PTCD1 TRIM56 MMAB F11R NAP1L1 AKAP8L ARFGAP1 RTN4 LTA4H CCDC9 OGT TKT MRPL15 NUMA1 CCT5 PREB PSMD14 DERA SYMPK TRAP1 MTA2 PSMB2 ERC1 HYOU1 DDX39B PPP1R1B SRPK1 CUTA HMMR HPCAL1 ATP5PO SKP1 IDH1 MX1 COASY MCM4 EIF4G2 CIAO2B PPP6R1 STAU1 EHD4 MRPL11 U2SURP EEF1D HADHA CLINT1 SLC3A2 NCAPG SSNA1 STOML2 SNAPIN PSAP ALDH3A2 CCT3 RPS2 SYAP1 SFXN1 HMGCS1 GSS CLTA RBM10 DDI2 PRPF8 PSMC2 ECI1 KPNB1 TRPV1 GTF2F1 OAS1 CGN ARHGEF1 CFDP1 CCT4 TNIP1 FKBP3 GPATCH4 ESYT1 EIF3L AP2B1 RPL22 PSMB7 ABLIM1 NUP107 NAA50 ACY1 PHGDH PRDX1 RPS17 SEPTIN6 ANP32E EDC4 SULT2B1 RPS14 IRF3 PTGES2 PTTG1IP HPDL PGLS NOP2 PRRC2A ETFB NUDT21 RPS11 COLGALT1 ATP5F1C APOL2 ENO2 DDX21 PSMA7 CUL1 EEF1B2 ACTR2 NENF HINT2 TRMT1 CRKL ISCU HCFC1 WDR77 TIMM10 ASNS RPS6 B2M GLRX3 DYNC1I2 RAB6A GPD2 DTYMK RUFY1 CCS CDK1 MAPRE1 CMPK2 USP9X BID AFG3L2 RAE1 ZNF207 REXO2 BAG2 MYL12A DBI CXCL9 ANLN PFDN4 PDCD6IP YWHAB SND1 SART3 ALDH3A1 RPL23 ADRM1 RAB5B CYB5A CTBP2 GLB1 PYGL CHLSN SNX1 PSPC1 SMARCD2 NHLRC2 ACACA SF3B6 HDGF GLOD4 MOB1A MVP ANP32A FABP5 NOP58 THUMPD1 PSMD11 ARPC5L TFCP2 SRI G6PD RAB5C RPRD1B KHDRBS1 SP100 ROCK2 GATAD2B ASPH MRPS31 ATP5F1A ARL8B HDAC1 AHCYL1 DDX24 UBXN7 MAT2A SDHA UPF1 TAP1 PFKL IRF2BP2 RPN1 SGTA MTAP UBAP2L RCN1 OSGEP HSPE1 EFHD2 PDLIM1 URI1 PCCA TAF15 IDO1 AKAP8 HGS MYO6 NUDCD3 RAB5A DDX17 NHERF1 CC2D1A TACO1 OGA ITPK1 PDCD2L PSME1 FUBP1 VTA1 GFUS NRDC FERMT1 RPL4 PSMB6 CALU P4HB RBM3 LASP1 PPIH STX4 HLA-B NUP54 PSMD7 GBP4 LEMD3 RAB8A ANXA5 TPM4 SNRPD3 GLRX5 SYNE2 ANXA11 TAOK3 ASS1 SMU1 HNRNPH1 TM9SF2 MIA3 SLC25A24 COX5B TSN DNM1L ZPR1 ACSL1 SEPTIN9 MCM2 GGCT SORD PSMB9 ZDHHC20 EML2 PGAM1 POLR2B VAPB SEPTIN7 STAT2 RBM26 NONO TXLNA GFM1 HADH GSKIP ACO2 RBM39 GSPT1 PNPT1 S100A10 DIS3 PTPN23 PPIL4 SCRIB DACH1 ABHD11 PPIF KIFC1 NAGK EIF3B ARF5 RSF1 RPL18 S100A2 RBBP5 KARS1 HSPA4 CRABP2 HLA-A PSMD1 ATP1B1 TAP2 MT-CO2 PIN1 SNX6 SNX2 RPL3 DIABLO RRM1 ACOT7 NCBP3 SACK1H PFDN5 EIF5 SLC7A5 WDR5 ASL CBX1 COX20 DEK SLC25A5 PM20D2 ATXN2 TMSB4X UGDH STXBP3 DSG2 SRPRB IDE SIN3A PRPS2 UBE2T TIMM50 LMNB1 PEX19 AGR2 TMEM205 TMED2 TIMM9 NDUFS1 EIF4H NNT SMARCA4 NUCKS1 USP14 RANBP2 DYNC1LI1 GRHPR PBDC1 EIF5A NIT2 FABP6 QTRT1 PRPF6 S100A13 ACOT1 NUP43 NSF SYPL1 ABI1 RARS1 DDT NUDCD2 PRKCSH PGM2 GATAD2A LUC7L2 GIPC1 KIF11 PSMC6 LARS1 CTTN RPL14 ADD1 COPG1 BCAP31 PSMB4 IMMT DTD1 PAIP1 ARF1 NELFE CLIP1 ATP5PD VPS35 NIBAN2 FAH GPHN RBBP7 DDAH1 SSR4 ECHS1 HP1BP3 GNG12 RBM15 UTP14A ANKRD28 PSMB8 DDX27 FH RPS8 LENG9 EGFR GLUD1 TUBA1B RPS28 FAHD1 SSR1 MCM5 PTPN1 SDF2L1 NSUN2 NCKAP1 SMS DLG1 ALDH7A1 EEF1A1 HNRNPAB EPHA2 CYB5B LMAN1 OGFR RPL15 ARFGAP2 SOD1 CYP2S1 RANGAP1 TPM1 ATP5MK ACTN4 RPL9 SLC2A1 MRPS23 ISY1 PSMD2 GNL3 ARF4 PDXDC1 ARPC1B UBE2S PEPD HACL1 DPEP1 MYDGF CS EIF4E RAD23B SART1 ZC3H18 YARS1 INTS3 DENR GADD45GIP1 PLS3 NUDT1 TSLIG3B PABPC4 TPT1 PRXL2A EIF2B3 EIF2S3 SPINT2 ABCF3 COG4 DHX15 HNRNPR CAST DNPEP MCM6 PCCB CHAMP1 ARHGAP1 POLDIP2 ITGB1 CD46 ERAP1 NUP35 CDH17 CAP1 NUFIP2 EIF3J DECR1 SCCPDH NELFA IARS2 NAP1L4 PSMB1 ABCF2 PRDX4 TJP2 CUL4B RPL6 ICAM1 ERLIN2 HSP90AA1 APEH PSME2 MKI67 HNRNPF RCC2 DNAJB1 SPAG7 CNDP2 MYG1 CBFB XPNPEP1 PEDS1-UBE2V1 ZC3H11A XPO1 TBL3 ABR SLIRP GANAB CSTF1 GAR1 TUBA1C DYNLL2 HEXA CUX1 PTK2 NOS2 EIF2S2 CZIB PAF1 EIF3K PSMG3 UCK2 RNF40 EIF3I LMAN2 AKR7A2 SAFB RPL12 RHOG ANXA7 DDX6 MYH10 SEC22B DNAJC5 CACYBP DNAAF5 HINT1 PPA2 POLR1C STRAP PDCD11 THOC3 PPP6R3 WBP11 ITPKC YTHDF2 SARNP RALA POLR2A TOMM22 SNRPN PDAP1 TCEA1 PPP6C TUFM MRPL58 NAMPT EIF4B CYC1 YWHAH RAB3GAP1 TBC1D4 CCDC50 HDAC2 POLR1G SEC23A NUP210 RPL38 CCAR1 RPL8 TIAL1 TUBA4A SRP14 CPT1A RPL19 COPB2 TXNDC17 DIDO1 MLEC POLR2H GAK SLC4A2 NCEH1 DNAJB11 DDX1 TARDBP ADAR ELAC2 CSNK2A3 DNAJC2 NFYB FSCN1 PA2G4 PXN SYNJ2BP-COX16 PAK1 PODXL MRPL53 EPB41L1 SPTBN1 GSTO1 JUN MTREX CSTB PREP GDI2 HNRNPA2B1 SH3BGRL CDX1 SARS2 TALDO1 PCNA VPS51 PDIA4 SRP72 PSMC5 EIF2A H1-5 SF1 ARPC5 TSR1 NOL11 OLA1 APEX1 ZNF638 SELENBP1 RUVBL1 PRMT1 PMM2 GDI1 HM13 PPA1 LRRFIP1 PSIP1 S100A16 VARS1 RPL10A LRRC47 COPE MSH2 SMC4 ATXN10 TXNRD1 ABCE1 ZC3H15 SH3BGRL3 NDUFAF2 SEC23IP SPTLC2 CPSF2 PDXK TOMM34 UBQLN1 GRB2 HLA-C SAFB2 ALDH1B1 EPPK1 GCC2 CHCHD2 STRBP RPS15A EIF3D TPD52L2 NUDCD1 GOLGA5 APMAP FAF2 TBCB STAT1 VPS28 M6PR MYO1D GLS MACROH2A1 AIFM1 XPOT RPS4X SH3KBP1 ACAA1 RPS3 NOSIP RNF213 RCN2 TOR1AIP1 GOT2 PACSIN2 STK10 TPD52L1 RNH1 BUD31 EIF3M NOLC1 GMFB KLC1 HTATSF1 IPO5 CPNE1 GET3 PARVA RAN ATXN2L CDK11A SSB PGD CD55 RAB11B BSG SRP9 GOLIM4 ABHD10 SF3A1 RAB1B AK1 RFC2 CNOT3 TXN EIF4G1 ELOB MRPL40 PSMD5 SPATS2L SRSF3 DPYSL2 PSMA3 EIF5B VDAC1 FKBP4 PAFAH1B3 PHF6 RRAS QTRT2 MAGOH GNPDA1 NPC2 NSDHL MARCKS MDH2 NAPRT YWHAG IST1 NUP153 TUBB2A ATP2B4 FKBP1A GBP2 ATAD3A SLC16A1 CTNNA1 ALDH1A1 EMD FAF1 APOBEC3B U2AF2 TBK1 GNPNAT1 PNKP NAPA MATR3 CD151 XRCC6 ACTG1 FDFT1 RIPK2 SRSF6 TRIP13 CORO1C PCYT2 MANF NTMT1 PSMD6 PRPF4 CAMK2D SSRP1 TOP1 TES DDX23 ARPC2 CAPN1 TATDN1 EIF1 RRS1 SEPTIN10 XRCC5 PPP1R7 ETHE1 CST3 NPM1 RPLP2 HUWE1 ELP1 RAB14 PLS1 PPP1R12A FXR2 NUDC ANXA1 MFAP1 KIF5B PSMD8 CASP8 ALDOA PSMA5 DLD NACA COPB1 HSP90B1 EXOC4 PURA PPIA PON2 HNRNPDL MYOF SDCBP PSMD9 YWHAE RB1 NSUN5 TBCA HNMT ATP1B3 TNPO3 DKC1 SERBP1 DPP7 ACTN1 SNRPG PNPO SDF4 CCT8 PCNP PSME3IP1 NDRG1 GOT1 MRI1 PCYT1A NDUFA9 PICALM TIMM44 TST UQCRFS1 ZRANB2 NUCLEOLIN MRPL49 PTRH2 DNPH1 HTRA2 TSG101 ECT2 TRAPPC3 PTPN11 PUS1 IFIT3 GRSF1 MDH1 SH3GL1 NAGA DLAT PLAUR NUP160 SEC31A BAIAP2L1 MIPEP PFKM PFN2 ERLIN1 PSMA1 RNF20 PPP3CA ARPC4-TTLL3 DYNLL1 SEPTIN8 SRRM1 PPP2R2A GNB1 LAMB3 NFKB2 HNRNPUL2 TRIM29 ST13 EPB41L2 BZW2 MRPL12 TUBB4B CDC42 ATP6V1C1 HSD17B10 DFFA VAMP8 NME2 RRP15 NCAPD2 DNAJC7 NUP98 TWF1 NDUFV1 GFPT1 MCM3 CAPZA2 SUPT6H SCARB2 MAVS ENDOD1 RPN2 RPS26 PHB2 XRCC1 RAB35 TIMM13 RPS10 NDUFB10 PLCB3 FAM3C YTHDF3 TAGLN2 COMT HMGB3 DNAJC3 MYO1C DCTPP1 EIF4A3 CGREF1 TPR PPP5C ISG15 NXF1 TPM3 GCHFR SBDS RAP1GDS1 SEPTIN11 IK PTGES3 NCAPH PDLIM5 RPL27 TFRC PPIB GMDS GEMIN5 HSPA1B UBA6 MCCC1 PFDN6 ATIC CDC37 PSMD12 NME1 WDR55 BOP1 PRDX6 MTDH LARP1 CHMP4A DHX9 MUC1 RBM4B DIAPH1 NUP50 ATP13A1 AIMP2 RBM12 CLTB PGK1 SMARCB1 RPS7 STXBP1 AKAP12 CCT6A CDKN2AIP HNRNPH2 RIF1 THOC1 RPS5 IFIH1 PRPS1 PURB PARP4 MTHFD2 DDX42 RPS6KA1 CNPY3 ATP5MG SERPINB1 RALB DTX3L CNBP YKT6 CNP PHPT1 CCT7 EIF1AX RCC1 IPO7 TMEM43 DNM2 ALDH9A1 NAA10 SRSF7 TRIM28 PYCR3 TIMCC HSPA9 C1QBP MTPN PDE12 PYGB PTPA FUBP3 UQCRC1 CCDC186 SCFD1 ISOC1 SPAG9 LMNB2 PPP2R1A CYRIB SNRNP200 ECPAS RAD23A S100A4 EIF6 HADHB DNAJA3 HSPA4L VAT1 ZW10 ILF2 NEDD8-MDP1 ACLY LZTFL1 BAG6 KIF23 RPL31 PKP2 TAPBP MAT2B RPS13 TRA2B TSTD1 CRK SNAP23 SHTN1 MYO18A STXBP2 XPO7 SYNCRIP CLPX TBC1D15 CLTC NAA15 DDX19A RBM25 LUC7L TYMP PFN1 FARSB OCIAD2 RTKN MAP2K2 RRBP1 SCAMP3 UBE2A SEC61B ATP5F1D OTUB1 HMBS DCD CLNS1A RPL23A NASP CCDC124 SMC2 TRAFD1 CARHSP1 PRKAR2A KDM1A TMOD3 AHCY MSH6 VIL1 PDIA3 COX6C EIF3F KDM3B PPP2R5A GART PCK2 MAP4 PARK7 SEC24C COX7A2 H1-4 PRDX3 ADAM10 NDUFAB1 COPS4 PDCD5 RBMX SETD3 ECH1 ACTR1A PGRMC1 FAM50A RPL27A SPTAN1 VSNL1 IARS1 LETM1 H2BC21 EIF2AK2 NCLN LDHB EIF2S1 CTSS LYN PAK2 SNRPD1 HYPK GSK3A MRM1 ACOT9 EXOSC7 SERPINB9 FLNB MRPL43 GNAS CDC5L SRM EHD1 NDUFS3 AKR1A1 DAP3 AGFG1 PABPN1 PAPOLA CANX STAT3 QDPR CAD RPS18 LGALS9 YLPM1 TPI1 PSMC3 SCAF4 SMNDC1 CAPG CCDC6 NUP88 SUGT1 NDUFS8 SNRPD2 NFU1 OSBP RRP9 ZNF326 VPS29 CD47 RPS19 MAN2A1 SUN2 ACSL4 TKFC DDB1 EIF3G HK1 MARCKSL1 PRKDC ARFGEF1 ITGA2 GPALPP1 FLOT1 LGALS1 RBM33 RPL17-C18orf32 TBL1XR1 NUP205 PSPH GMPS IRGQ RAB9A ACADS CLIC1 RPS27 GOLPH3 WDR44 CAPNS1 LONP1 H2AC14 DDOST XPO5 EIF4A1 MOGS EMC1 MTHFD1 ILF3 SPOUT1 HMGA1 PML PSMC1 NUP62 EBNA1BP2 PLXNB2 SRSF12 PSAT1 DSP DNLZ MYCBP DARS2 ACSL3 KRI1 SNRPC SLC44A1 HK2 ERH HNRNPU FAM120A WDR46 CPT2 NUP214 EXOSC9 TMX1 PSMB3 CKMT1A WTAP CBX3 UBE2D3 RPLP0 TAF4 TACC3 THOP1 CORO1B SMARCC2 WASF2 PPP1R8 UBAP2 SYK TUBA1A EPB41 SEC16A RBM27 CTSC LAP3 FARSA TLN1 IGBP1 RIGI SAMHD1 INF2 HSD17B4 CSRP1 CAPZA1 FKBP11

Column: mmc1.xlsx-VP_inflamed-CTRL-Unnamed_33; mmc1.xlsx-VP_treated-inflamed-Unnamed_33
Caption: (2.8%), and pre-treated (1.9%), respectively. The list of the quantified proteins is reported in **Table S1**  Table S1. Protein quantification related to Figure 2
Genes (83): H1-2 MAGOHB UBE2V1 ATP5MF EEF1E1 CSNK2A1 ARL8A TUBB2B NOMO3 SLC25A4 HNRNPA1L2 DDX19B SHPK EIF2S3B ARPC4 EIF1B AKR7L UBE2NL CYFIP2 DDX3Y TMED7 UBE2D2 EIF5AL1 HNRNPCL4 SMARCD3 RPS27L LGALS9C ATP1A2 MYL12B ARF3 LIN7A PPP2R2B ACOT2 RAB35 CDX2 PCYT1B EIF3CL CUL4A USP9Y CDK11B BACC1 BCR RAB2B SBNO2 PPP3CB H2AZ2 EIF1AY RBMXL1 PPP1R2 DDTL GLUD2 AHCYL2 EPHB4 RAB11A TUBA3E RPL17 MOB1B UBA52 NEDD8 APOBEC3D SRPK3 YTHDF1 RAC2 WASHC2C SETSIP HSPE1-MOB4 PAPOLB H2BC14 DYNLRB2 ACTB H2BC3 TUBG1 H2AC12 ANKRD17 HSPA1A SRC SNRPB SRSF10 RPS4Y1 TUBB4A NRAS HPCA SYNJ2BP

Column: mmc1.xlsx-VP_inflamed-CTRL-Unnamed_34; mmc1.xlsx-VP_treated-inflamed-Unnamed_34
Caption: (2.8%), and pre-treated (1.9%), respectively. The list of the quantified proteins is reported in **Table S1**  Table S1. Protein quantification related to Figure 2
Genes (14): AKR7A3 H2BC17 SRPK2 H2BC15 UBB EIF5A2 H1-3 TUBA8 HNRNPCL1 LGALS9B H2AJ NOMO1 PPP2R2D MYL9

Column: mmc1.xlsx-VP_inflamed-CTRL-Unnamed_35; mmc1.xlsx-VP_treated-inflamed-Unnamed_35
Caption: (2.8%), and pre-treated (1.9%), respectively. The list of the quantified proteins is reported in **Table S1**  Table S1. Protein quantification related to Figure 2
Genes (5): H2BC9 H2AC20 H2BC26 HNRNPCL3 UBC
